Paper: PMC6885844
Source: Rummagene, which extracts columns of genes from supplementary tables. Genes are given as human symbols even where the study used another organism, and not in the table's order.

Column: MI2019-9130868.nxml--Unnamed_0
Genes (5): IL7, GATA3, IL17A, VEGFA, IL9
